Paper: PMC7994520 (part 4 of 4)
Source: Rummagene, which extracts columns of genes from supplementary tables. Genes are given as human symbols even where the study used another organism, and not in the table's order.

Column: Table_1.XLSX-Supernatant-Gene_names; Table_1.XLSX-Supernatant-Gene_names_1
Caption: t-tests were performed (FDR < 0.05, S0 = 0.5). Identified proteins are listed in **Supplementary Table S2**  Identified proteins by proteome analyses  Click here for additional data file
Genes (949): CTSF DCBLD1 TGFBI PFN1 LAMP2 GSDMA TFRC ARPC1B TSPAN14 HSPB1 AKR1B1 TSKU FSTL4 IMPDH2 RCN1 YWHAQ AGRN CASP14 EIF4A1 LRRC47 UBE2K AKR1A1 PIP ARPC4 PPIB ACTB GPC6 MCM2 CRTAP HNRNPF CACNA2D1 RACK1 RDX PSMC2 PSMB1 MGAT2 TXNRD1 C1QTNF1 RHOA APRT MAT2A CAND1 PPIC ARL3 RPLP1 TNFAIP6 RPL11 DKK3 AHCY LRP1 XPNPEP1 FGA GPI IDE EIF3F PSME1 RPS3 CAPNS1 HNRNPD FGL1 SDC1 PLOD1 VASN HNRNPR CCDC124 CMPK1 FCGBP TBCB COASY NID2 PGAM1 SMS EFNA5 GLRX3 INHBA ARPC5 CD109 SVEP1 PSMD11 RPL12 CDH13 AKR1C2 PRNP GFUS CDSN ACTR1B XRCC6 KTN1 CORO1C ITGA3 SEMA7A SKP1 HEBP2 UFD1 CLU RPL7A COL4A2 SBSN CNTN1 XYLT1 EPPK1 APP CSE1L ATRN LAMC1 GFPT1 PGM1 HSPD1 OSMR VGF GLOD4 DARS1 RPS6 CXCL5 SLC2A1 AKR1C3 RPS9 JPT1 ENO1 PSAT1 PAFAH1B2 ATIC RPS3A SPTBN1 ADSS2 CBR1 MAP1B DNAJC3 HSPE1 CCBE1 MIF IDS CCT6A NHERF1 COPS3 FARSB FUCA2 COL4A1 LTBP1 C8B EPDR1 TPM3 LGMN EXT2 HTRA1 FBN2 CTSZ TARS1 MVP ADAM15 DMBT1 PSMD9 DKK1 PGP TPT1 RPL27A TP53I3 KIF23 MTPN ILF3 VCP MATN2 HEXA ST8SIA4 LEPR ACOT7 RPL29 NTS COCH COL5A1 RSU1 CCDC80 FST INSL4 FEN1 ALDH3A1 PDE4DIP KPRP GCLC SNAPC2 PTMS TUBB CAPN2 HARS1 LMAN2 FLII RPL5 IGF2 GPC1 FASN UBE2V1 EIF2S1 PSMB5 NUDT5 NNMT BAG3 MELTF NOP56 PRDX3 GRN APOB VPS26A GSN SRSF1 PSMC1 CDV3 SEMA3C PCBP1 GALNT18 MYL6 RPL3 BLMH BTD PSMD2 PSMC3 SPINT2 HSPG2 STIP1 THBS1 CALML5 INHBB AARS1 RPS14 DNAJB11 RCC2 FSTL1 RPS24 TCP1 SDF4 NSFL1C B4GAT1 SDC4 LAP3 PFAS GALNT2 BASP1 VPS35 PCNA ARPC3 CST3 IL11 KATNAL2 S100A8 S100A4 PAPPA FKBP1A TMSB10 GAPDH HNRNPA3 ASPH PCDH1 CSRP1 RPL23 PRDX6 NRG1 PLOD2 EIF6 MDH2 HSPA4 FGB GCLM C5 F10 TPP1 RPL4 H6PD NPM1 PSMA6 LYPLA2 RPL6 PVR GLA RPL10A CTSA ANXA3 CCDC158 TFPI EIF2S2 COL7A1 CPLX2 NQO1 NARS1 B3GAT3 TIGAR S100A7 COL6A2 USP5 GSPT1 TPD52L2 MYH9 OLFML3 CCN1 TGFB2 HNRNPK PSMB4 OLA1 VTN WDR1 RARRES1 IGFBP2 HABP2 PTGR1 KLK6 HYOU1 CALR PEPD B4GALT4 UBE2G1 CAPZB IGFL1 IGFBP7 RPL19 LYZ FURIN PGK1 NONO ALS2CL SND1 SPAG9 PDIA4 SRC PXDN CHST3 GOT1 BLVRA NUDC EEF1D GGH CSTB PLAU EIF3J FN1 TLN1 KIF20B SERPINB9 SEC24A EEF1E1 C3 RPL30 KYNU DAG1 CD9 COL22A1 CAP1 PA2G4 PDIA6 APLP1 TGM3 MTHFD1 PSME3 NEO1 TMPO TXNDC17 UCHL1 ANP32E TAGLN CFB PNP PSMC5 TRIM28 TPI1 CAPN1 SFRP1 GMPS CHGB EEF2 UGDH LASP1 NPTX1 GM2A PSMD4 EZR AGR2 GLB1 CFD SERPINE1 PLIN3 STIM1 HLA-C RANBP1 WARS1 HNRNPU PPP2R1A CSF1 TXN RPSA PDGFC PCBD1 CLIC1 GSTO1 VNN2 NCAM1 PCSK9 DSP UGP2 RAD23B ANXA6 AGA PPA1 TMOD3 AHNAK FAM50A FLNA TIMP4 CHD4 ACLY SRM RNH1 CTSB COMP SPOCK1 TOR1B CHGA PROS1 LTF KIAA0319L DBI F5 ANXA1 AZGP1 COL2A1 TIMP2 B2M PSME2 VCL CORO1B ALDOA RPL15 CHORDC1 CFL1 SRGN ST3GAL1 ATP6AP2 IFI30 MAP4 UBA6 FAT1 B4GALT5 ATP6AP1 NID1 TWF2 TGFB1 IGFBP4 PLAT HSP90B1 FSTL3 HNRNPA2B1 NAXE VAT1 HNRNPL EIF3A PCMT1 GNS FKBP3 ERP44 FMOD HDGF NPC2 APOH EFNA1 SCG2 IGFBP5 CALU LACTB2 SH3KBP1 IGFBP3 CADM1 CFL2 KARS1 PRCP SYNCRIP DSTN MUC5B PFKP CHST11 ALDOC EPHA2 LTBP3 LFNG LGALS3BP PHGDH S100A11 GNPNAT1 CPPED1 DCD LAMB2 ITGB1 SEZ6L2 ACTR3 HLA-A TBCA PLOD3 EEF2K EIF3L PSMB7 CP HEXB SEMA4B PRMT5 SNRNP200 NACA EIF3M CKAP5 CANT1 SLC39A10 GNB1 PDGFB CAPG IGFBP1 ANP32B TUBA4A SERPINE2 PSMA3 ALCAM PKM F2 GOLM1 RPS11 IGFBP6 PTBP1 NRP1 GART QSOX2 GAA RANGAP1 IQGAP1 LTBP4 EIF4A3 PSMC6 GALNT10 SPP1 EHD1 CTSC RPL22 U2AF2 SEMA3B TKT ME1 PAICS GALNT7 BLVRB TES STMN1 NRP2 AMIGO2 MASP1 CCT8 CTPS1 SF3B3 ACAT2 SPR CROCC RPL8 RPS25 F13A1 ACP1 GDI2 LDHA SDCBP MAPRE1 COL6A1 SERPINH1 PDIA3 IPO5 CLSTN1 NUCB2 HLA-G PDCD6IP PROCR HAPLN3 BCAM RPS16 BZW1 PAM NME1 EIF4H PPT1 FSCN1 GDI1 ADGRG6 GBA1 KPNA2 RPS7 TPM1 RNASET2 CPA4 PPIA CCT4 DPYSL2 TMEM132A YWHAZ PAFAH1B3 PSMD6 C1QTNF3 ASAH1 PSMA4 GMFB CCT2 ETF1 GANAB APEX1 DDX17 PRSS23 SERBP1 IPO7 EEF1B2 DCBLD2 ACTG1 FARSA RUVBL1 STC1 KHDRBS1 SULF2 RPL17 EIF5 S100A6 LRP11 CTSS LGALS7 LIF CDC37 PTGES3 JUP SLC1A5 DYNC1I2 RAN ANGPTL4 CHID1 ANXA5 CDH4 DNTT DCTPP1 STC2 PDCD5 HPRT1 PPP1R7 DNM1 COL12A1 RPL7 PSMD1 DBNL AKR1B10 ADAM17 MATN3 C19orf33 G3BP1 FAM20C AKAP12 CUTA ATF6B TPM4 GLO1 LAMC2 MDH1 GLG1 SERPINI1 MMP2 RPLP2 CEMIP2 RPL9 PSMB2 SIL1 FLNB PSMB6 CCT3 ADAM10 FABP5 TGM2 MET USP14 COL18A1 LRP6 RPL23A KPNA4 RNASE4 RPS17 CDC42 PTPRK ZYX CAST BLOC1S2 SSB COTL1 RAB5C PKDCC TPD52 FGFR4 RPL18 EDF1 HSPA13 TAGLN2 MAT2B ACTN4 GSTP1 VWA1 COL1A2 LMNA C1QBP OTUB1 RCN3 CLIC4 PDLIM1 RNPEP DSC1 IDH1 PFKL SPTAN1 NANS LGALS1 GREM1 PCOLCE2 EFEMP1 PTPRF NUTF2 RPS2 MSH2 RPL24 HMGCS1 TWSG1 ECM1 CACYBP TTN MAP2K1 PRDX4 C1S CRIM1 P4HB PCSK1N SPARC RPS5 PLEC SAE1 MMP7 LAMA5 G6PD IL1RAP S100A9 CDH2 GBP4 HSPH1 CNN3 CADM4 PTPRJ PSMG1 SFN RUVBL2 COL5A2 ACTN1 TXNL1 ALDH1A1 LMNB1 PDXK NAP1L1 AREG PLS3 ANP32A SRP68 RPS13 AXL PSMA7 CDH5 FDPS HSPA8 VLDLR SUB1 CAPZA1 DNASE2 SERPINB1 DSG2 CCT7 GAL3ST1 AHSA1 DYNC1H1 RARS1 MSN PEBP1 ERH YIPF3 PLAUR EEF1G EIF3K STRAP FKBP4 NUCLEOLIN DSG1 CCT5 RBP4 ST6GAL2 C1R DHX9 YWHAH IGF2R XRCC5 SOD1 RNASE7 FAM3C CD63 PIR PPP5C PAFAH1B1 SLPI VCAN ADAM9 UBA1 SBDS UBA2 CFH PRDX2 YWHAG CYRIB PARK7 CCN5 POFUT4 SLC3A2 PDLIM5 HSPA9 TMSB4X ARPC2 MRC2 THBS4 LAMB1 KRT18 PSMD12 RPS12 NEU1 PSMC4 LARS1 PGLS EIF4G1 B3GNT2 NRCAM FGG SRSF2 QSOX1 YWHAE CD59 QPCT LDLR PRDX5 PABPN1 PPM1G LTBP2 GSR CTTN VIM TUBB3 NUCB1 THAP5 GSS FRAS1 LDHB PYGB GNPTG DNAJC9 NAMPT CTSD MFGE8 HSP90AB1 LOXL2 CDH11 LCN2 IGFBPL1 GGCT SFPQ SLIT3 DCTN2 RPS8 SEC13 ICOSLG CBR3 ESD HSPA5 ALDH9A1 MAN2A1 RTN4RL2 BMP1 GCNT3 PSMA5 IARS1 EPHB2 RPS4X RHOC TALDO1 LMCD1 LAMB3 CTSV CTSL PGD GDF6 TIMP1 MST1 MARCKS CD81 MUC5AC TXNDC5 H1-2 CDK17 PSAP PMM2 APOM TDRD7 CAD HSP90AA1 ADH5 LRP8 CSTA JAG1 PCSK5 PRDX1 SMOC1 RPL10 PPIE SRPX ADAM19 DTYMK ARHGDIA CCN2 H4C1 ANXA4 AMBP MINPP1 HAVCR1 SERPINB6 VEGFA CA12 TGOLN2 PSMA1 MAPK1 MMP9 AKR1D1 PREP CD44 PAPOLA YWHAB LTA4H PYGL CLTC APLP2 PRKCSH HNRNPM PDGFD KPNB1 PCSK6 TOLLIP CRYZ B4GALT1 PRMT1 COPB2 CNDP2
